Paper: PMC2939947
Gene lists read by software from the paper's tables and supplementary files (Rummagene). Names were converted to human gene symbols, whatever the organism studied; row order is not kept.

Column: v1.xml-Table_1-GeneSymbol
Genes (18): CXCL10 RSAD2 S100A12 MX1 CCL4L2 CCL4L1 CXCL8 CXCL9 IL7R CCL20 TNIP3 IL1RN STAT1 CCL3L3 IL36G IL19 CCL5 CCL8
